Source: Rummagene, which extracts columns of genes from supplementary tables. Genes are given as human symbols even where the study used another organism, and not in the table's order.

Genes (8): KCNH2, SCN4B, SCN5A, KCNQ1, KCNJ5, KCNE2, KCNJ2, KCNE1
Column: 12881_2017_430_MOESM1_ESM.xlsx-Sheet1-Supplementary_table

Paper: PMC5465588
